Paper: PMC4169410
Gene lists read by software from the paper's tables and supplementary files (Rummagene). Names were converted to human gene symbols, whatever the organism studied; row order is not kept.

Column: pone.0107268.s001.docx-0-Gene
Caption: = 15.1%. The indirect effects and their 95% bootstrap confidence intervals were shown in **Table S1**  Indirect effects and their bootstrap confidence intervals of SNPs on lung adenocarcinoma through nicotine dependence.(DOCX)  Click here for additional data file
Genes (7): CLPTM1L, CHRNA6, CHRNB3, TERT, CHRNB4, TP53, CYP1A1
